Paper: PMC7969721
Source: Rummagene, which extracts columns of genes from supplementary tables. Genes are given as human symbols even where the study used another organism, and not in the table's order.

Column: fimmu-12-609406.nxml--Node
Caption: and 2 downregulated in T2D BM, considering a threshold fold change ≥2 (Figure 4A, **Table 2**)  List of modulated factors in human bone marrow with value of the fold change vs. NDCD40LGLIFBDNFGGHCXCL8IL15DKK1LEPRETNIL32CXCL9IGFBP2PDGFBCSF2CST3FGF2IL19TNFSF13BC19orf10CXCL12IL1BPDGFAMMP9RLN1TGFAMOKCSF3IL16IL2FLT3LGIL11CCL20ICAM1MIFCHI3L1CCL17CCL3CCL19IL34IL1RNIL23ATFF3CXCL10TFRCTNFRSF8CD14TNFTHBS1CCL2FUT4IL10TDGF1BSGIL33CXCL11ANGPT1IGFBP3FGF7PLAURCCL5IL31IL18EGFC5VEGFA
Genes (65): ANGPT1, BDNF, BSG, C5, CCL17, CCL19, CCL2, CCL20, CCL3, CCL5, CD14, CD40LG, CHI3L1, CRIPTO, CSF2, CSF3, CST3, CXCL10, CXCL11, CXCL12, CXCL8, CXCL9, DKK1, EGF, FGF2, FGF7, FLT3LG, FUT4, GGH, ICAM1, IGFBP2, IGFBP3, IL10, IL11, IL15, IL16, IL18, IL19, IL1B, IL1RN, IL2, IL23A, IL31, IL32, IL33, IL34, LEP, LIF, MIF, MMP9, MOK, MYDGF, PDGFA, PDGFB, PLAUR, RETN, RLN1, TFF3, TFRC, TGFA, THBS1, TNF, TNFRSF8, TNFSF13B, VEGFA
